Paper: PMC13721137
Gene lists read by software from the paper's tables and supplementary files (Rummagene). Names were converted to human gene symbols, whatever the organism studied; row order is not kept.

Column: PMIC-26--s001.docx-0-Proteins
Genes (146): AARS1, ABCE1, ACLY, ADK, AK4, AKR1C2, ARPC5L, ASL, ATIC, ATP5F1D, ATP5PO, ATP6V1C2, ATP6V1H, BPNT1, BZW2, CA1, CCT7, CEACAM19, CEACAM7, CHIC2, CNOT1, COPA, COPB1, COPG1, CPSF6, CPSF7, CRCT1, CSDE1, CTNNA1, CUL3, DCAF7, DCTN2, DCTN5, DDX46, DDX6, DERL1, DIP2B, DNM2, DPM1, EEF1B2, EIF2A, EIF3A, EIF3C, EIF3D, EIF3L, EIF4A3, EIF4E, EIF5, ENO2, EPRS1, ERAP1, ETF1, ETFB, FDPS, FKBP2, FMOD, FN1, GATD1, GNA15, GOLGA7, GRHPR, GSDMC, HERC1, HIBCH, HIP1R, HMGCS1, HNRNPUL1, HS2ST1, HYOU1, IGFBP7, LARS1, LIPA, LMO7, LUC7L2, LYPLAL1, MAP2, MAPK1, MAPK3, NCKAP1, NDUFA9, NDUFS1, NEMF, NLRP10, NMT1, PACSIN2, PGLS, PIGO, PLAA, PPP2R1A, PRH1, PRKAR1A, PRPF19, PRPF8, PRPS1, PSCA, PSMC5, PSMD14, PSMD2, PSMD6, PSMD7, PTK6, RALY, RBBP4, RBM25, RCC2, RHOG, RPL23A, RPL27A, RPL9, RPS23, RPS26, RPS28, RPS5, RPS8, RPTN, RUVBL1, RUVBL2, SACK1G, SAR1A, SARS1, SBDS, SDCBP, SEC31A, SEC63, SEH1L, SELENOI, SORBS2, SPRR2F, SRSF2, SRSF3, STK24, SUCLG2, TM9SF1, TMEM41B, TMEM79, TMX4, TPP2, TSG101, TXNDC5, U2AF2, UBE2N, USO1, VAPA, VPS35, WDR26, YWHAE
